Gene lists read by software from the paper's tables and supplementary files (Rummagene). Names were converted to human gene symbols, whatever the organism studied; row order is not kept.

Genes (13): AKT1 CXCL12 FGF2 HGF IGF1 MMP2 MMP9 NPPA NPPB PDGFB PGF TIMP1 VEGFA
Column: DataSheet1.docx-1-gene_group_1; DataSheet1.docx-2-gene_group_1
Caption: Click here for additional data file

Genes (10): AKT1 CXCL12 FGF2 IGF1 MMP9 NPPB PDGFB PGF TGFBR2 TIMP1
Column: fbioe-10-896269.nxml--Gene_group
Caption: after ventricular stabilization via TEMS-implantation, as compared to the respective sham control group (+LAD/-TEMS) (**Table 2**)  Relative changes in gene expression of the anterior left ventricular myocardial wall after ventricular stabilization via TEMS-implantation following myocardial infarction4 weekshousekeepingimmunomodulatoryTNF αTGFBR2pro-angiogenicFGF2PGFPDGFBpro-survivalSDF1IGF1AKT1remodeling-associatedMMP9TIMP1infarction-specificNPPB

Paper: PMC9537373
